Paper: PMC11477217
Gene lists read by software from the paper's tables and supplementary files (Rummagene). Names were converted to human gene symbols, whatever the organism studied; row order is not kept.

Column: ijms-25-10497.nxml-Table_2-Marker
Genes (6): CD34, CD44, ITGB1, KRT19, PTPRC, THY1
